Source: Rummagene, which extracts columns of genes from supplementary tables. Genes are given as human symbols even where the study used another organism, and not in the table's order.

Genes (17): BCAP29, CAPZA2, CBLL1, CFTR, CTTNBP2, DLD, LAMB1, MET, NME8, NRCAM, PNPLA8, PRKAR2B, SLC26A4, STARD3NL, TES, TFEC, WNT2
Column: pone.0059251.s004.xlsx-Table_S4-Unnamed_7
Caption: unique to Brown Swiss and most were determined to be intergenic by annotation analysis (**Table S4**)  Predicted effect of filtered sequence variations.(XLSX)  Click here for additional data file

Paper: PMC3603989
